Paper: PMC8178470
Source: Rummagene, which extracts columns of genes from supplementary tables. Genes are given as human symbols even where the study used another organism, and not in the table's order.

Column: main.nxml--Urinary_Biomarker_per_2-fold_higher_level; main.nxml--Urinary_Biomarker_per_2-fold_higher_change_from_baseline
Caption: CKD in analyses that were adjusted for urinary creatinine and the baseline biomarker concentration (**Table 3**)  Change-Over-Time Associations of Individual Urinary Biomarkers With Risk for Incident CKD Among Women Living With HIV in WIHSKIM-1IL-18NGALClusterinOsteopontinA1MB2MCystatin CTFF3MCP-1EGFYKL-40UromodulinAlbumin
Genes (9): AMBP, B2M, CCL2, CHI3L1, EGF, HAVCR1, IL18, LCN2, TFF3
